Paper: PMC4294325
Gene lists read by software from the paper's tables and supplementary files (Rummagene). Names were converted to human gene symbols, whatever the organism studied; row order is not kept.

Column: oncotarget-05-11064.pdf-1-Unnamed_0; oncotarget-05-11064.nxml--Analyte
Caption: PSC (hPSC) produced substantially higher levels of proinflammatory cytokines and chemokines than MRC5 (Table **1**)  Factors secreted by PSCs and normal MRC5 fibroblastsSupernatants were collected from hPSC and MRC5 monocultures and the levels of cytokines were measured using Multiplex suspension array. The relative expression of each factor was calculated by relating the average concentration in hPSC supernatants to that of MRC5 supernatant after culturing for 24 hr (n = 4). Factors highlighted in bold were significantly increased in supernatants from hPSC compared to those from MRC5. p, p-value; NA, ratio was not applicable (see Suppl. Table 1). t-test followed by Bonferroni's post-test: *, p < 0.05; **, p < 0.001; ns, not significantInterleukinsIL-8IL-6LIFIL-1RαIL-15IL-2IL-17IL-4IL-2RαIL-16IL-9IL-12(p40)IL-1aIL-3IL-7IL-18IL-12(p70)IL-10IL-13IL-1βIL-5
Genes (13): IL10, LIF, IL13, IL9, IL7, IL17A, IL15, IL3, IL2, IL6, IL5, IL4, IL18

Column: oncotarget-05-11064-s001.pdf-3-GROα
Caption: least 4-fold higher in hPSC monoculture than in MRC5 monoculture (average concentrations displayed in **Suppl. Table 1**)
Genes (7): CCL7, CCL2, CXCL10, MIF, CCL5, CCL27, CXCL9
